Paper: PMC10225230
Source: Rummagene, which extracts columns of genes from supplementary tables. Genes are given as human symbols even where the study used another organism, and not in the table's order.

Column: CAM4-12-10267-s001.xlsx-Sheet1-Gene_name
Caption: missense mutations, 15 mutations were transversions (Tv), while 19 mutations were transitions (Ti) (Data **S2**)  Data S2  Click here for additional data file
Genes (194): MET H1-4 BCL2L11 ZMYM3 ZFHX4 FAS ATRX CD83 KDM6A NFKBIE KMT2C KDR EGFR NF1 NRAS CHEK2 SMARCA4 CD70 IKZF1 CXCR5 KDM5C DDX3X DDB1 TET2 USP7 BLM CHD8 ARID1B ERG FOXO1 STXBP2 PRPS1 PRDM1 FGFR3 CIITA PDGFRA NUDT15 CCND1 PLCG2 LRTM3 PMS2 TCF3 FANCL TNFRSF14 MAP2K1 CACNA1G RHOA BIRC3 PRKCB KMT2A IDH1 GRB2 JAK2 CD79B ARID1A EED RAD21 DNAH9 STK11 TMSB4X CREBBP MYC CHD2 BTK XIAP B2M CDH1 TBL1XR1 FANCA PTCH1 NT5C2 DNAH2 EP300 XPO1 HRAS DKC1 APC FBXW7 NQO1 CXCR4 ANK2 CARD11 PTK2B KRAS BCL2 NTRK3 BCL11B MYD88 SF3B1 EPHA7 SGK1 TRIM24 STAT3 NOTCH2 TPMT DDX41 CBLB TYK2 JAK3 RICTOR PCLO STAT5A NEB FBXO11 MGA DNMT3A BRAF IKZF3 PPM1D CUL4B USH2A BTG1 ROS1 ATM DHX15 CCND3 TP53 ITPKB NOTCH1 CD274 CD58 JAK1 CSF3R TOX PRF1 TNFAIP3 SPEN GSTP1 CDKN2A ETNK1 RELN ABCC3 CD79A IGLL5 ABL1 SETD2 CSNK1A1 NR3C1 EZH2 SAMHD1 CYP2C19 BCL10 GNA13 PIM1 BRCA2 PIK3CA STAG1 SOCS1 MED12 NFKB2 RUNX1 FAT4 ID3 SRP72 KDM6B TSC1 GNAQ PAX5 MTOR SRCAP SMARCB1 CDKN1B ETV6 CSMD1 ZBTB7A CACNA1E POU2F2 KIT TRAF3 TSC2 ROBO2 ATG2B KMT2D FAT1 EBF1 IKBKB GATA2 MSH2 SRC MEF2B BCL6 BCOR CCND2 STAT6 SH2B3 FLT3 PDS5B AKT2 PTEN RB1 IRF4 NSD2 EPCAM RPL10
